Source: Rummagene, which extracts columns of genes from supplementary tables. Genes are given as human symbols even where the study used another organism, and not in the table's order.

Genes (1772): ENG SHISAL2B CDH3 TREM2 EXOC3L1 ABHD17B CCNA1 TBC1D26 TEX11 PHF21B CABLES2 SLC4A4 IL2RB ACTR5 CLCN1 CHCHD10 GFI1B SIGLEC9 ELMOD1 SEMA5A KCNQ3 TGFB3 RAB11B LNPEP CCR7 UNC5C MPIG6B MYO1A CATSPERB CHIA CFAP276 AQP12A SEMA5B KCNJ13 CELF5 FOXO1 TAF9 EMILIN2 GCNA TP53INP1 CCDC69 IRF8 GGACT KPNA3 EVI5L PDE2A MGAT4A KCNMB1 IGLL5 SLIT1 RAD9B PI15 REXO4 NOL7 EFS LY6G6F-LY6G6D PAK6 TRIP13 AKAP12 C10orf88 PRPSAP1 HES2 TMED7 THEM6 SRPX MYOM3 SLC45A2 REEP1 DSG3 PLCXD2 ZNF391 DEF6 BTG4 IPO5 CADM3 CD2BP2 IL33 NTN4 ANKRD31 ZNF239 FAM162A RASGRF1 ST8SIA5 RBAK PIEZO2 STEAP1B PWP2 ADGRL4 SWT1 EVI2B BLOC1S2 SGSM1 MYOCD HAUS7 APOBR PRDM13 SRGN G6PC2 CENPS ZDHHC1 FOXN4 DSC3 MARCHF11 SLC16A14 MSLN PABPN1 SERPINI2 ACADS MAPKAPK2 GATA1 GLE1 MKRN3 ISG15 TCHP KCTD3 EREG KLHL21 RUNDC3A LRRC8C TGFB1 ZNF549 ZNF624 LRRC58 TECRL GFAP PHAF1 RRM2 SLC9A3 NEU4 C3orf85 PZP GRPEL1 ITM2A HPRT1 ABRAXAS2 ELFN2 GSTM2 SCGB2B2 C10orf143 ODAM ING5 MMACHC ZNF174 FAM124A FGD5 GSDMA CCDC102A TLE5 PAPSS1 SKAP2 TRIM15 ITIH6 SLC5A10 CCNE2 MAST1 PLA2G7 PRIMA1 ZNF511-PRAP1 GGTA1 PENK HECW1 NCR1 JDP2 HTR2C RPS19BP1 PSD3 LRG1 NR1D1 SAP30 HLA-DOB VIT IL3RA CYP26B1 AVIL TMEM82 AADAC LMTK3 SH3RF1 TOMM20L MAMSTR PSMD14 IGSF8 TMEM61 MARCO MDGA1 UNC5CL PTGER4 ZNF141 RLF SNX20 TRPC4 TBL3 KIF4A FOXP3 PIK3CA PRKCA PSG3 PRDM16 FOXK1 SIRPG GAPT CEL CELSR1 SPC24 DMGDH ABCF2 RPL36A-HNRNPH2 TAF13 CPNE8 WDR7 ST8SIA2 NDUFB4 ABCC9 ZNF675 RRP9 SFMBT2 MT1G SAXO5 ANAPC2 HP DDX19B SEC14L6 HOXC4 SIT1 RNF166 ABCF2-H2BK1 SHOX2 TLR6 SCGB3A1 SHROOM4 SEC23A CHGA GARIN1B TREML1 HSPA5 MCMDC2 NPIPB12 C10orf67 ZNF318 ACTA2 ZNF628 LSMEM1 KRT4 SNPH PNLDC1 TRAF6 FAM86B2 MRPS21 SLC49A4 PGCKA1 WNT10A LBX2 SLC39A10 VANGL2 SLC35C1 ITGA10 KCNA2 SAMD14 PIK3R6 FST LFNG ZFP36L1 SLC13A1 TSLIG3B KRT5 ATP6V0E1 ZNF570 SGCA AURKAIP1 CLTRN CYB561 HSF5 PDGFRA ZKSCAN2 TMEM169 SLC25A28 SMTNL2 SNRPF MFAP5 MUC13 EBAG9 COX4I2 AOC3 PDPK1 LAMB2 BLOC1S3 ZNF672 SLC35F4 KCTD1 MYRFL RGMA SFTPD MRPL4 LSM3 ZNF521 TDP2 DNAJB1 SLC52A1 NPR3 ZNF609 UBAC1 RORA INHBA GP6 RSBN1 CLEC12B IL17RD GOLGA6L9 CD52 CYP2C19 ABCG2 CCDC137 AXDND1 CYP4A22 SLPI SLCO2B1 FOXR1 CYP4Z1 MED19 C2orf80 BLK NPFFR2 TBCCD1 LOC102724197 DENR TCP10L VSTM2B TMEM204 BCKDHB GDPD1 LANCL2 ZNF24 VAC14 EDARADD PTGES ANKH CYP19A1 CCNG2 TTYH1 TMPRSS5 EPHB2 NUBPL BAG3 HLA-DPB1 PDK2 FBXO30 FXN CDC37L1 ALG1L2 ANKRD45 CCDC149 CLIC3 CHRNB4 TTC36 MAP1A MTREX C16orf95 CFAP107 LRRC32 CHST8 KCNMB2 GPR19 PHLPP1 SERPINB3 RET SYN1 BMP5 SGPP1 ARMC5 KCNRG FCRL2 PWWP2B LPL MEST CADPS LAMTOR1 CHAF1B PRDM11 SPRY1 ATP6V1F KCNQ2 CNTLN ZNF200 DOCK3 ACOX2 APOBEC1 MSMB ICAM1 RTBDN TGOLN2 SPATA1 P2RY10 DGAT2 TBX2 SLC26A7 TOMM40 TMEM220 PGRMC2 NT5DC4 FAM209A SUSD6 TRAF2 IARS2 FBXW10B DMWD USP2 TMPRSS7 ZNF710 ZCWPW2 NDST4 RNASEL CEACAM18 MUC5AC SH3BGRL2 RPS6 MAML2 ZNF350 LRRC61 MASP1 CLEC4G NELFB COPRS PLEKHG6 SEMA3D KRT10 SNCG CYCS CBX8 COL1A2 TIPARP ZNF658 FTSJ3 ITIH2 TCERG1L VPS18 TNFRSF21 TSPAN6 SCN3B RHOF ATF7-NPFF CREB3L1 COIL FAM111B HGH1 POF1B CFAP418 SVEP1 GLYATL1 ZNF883 SLC6A20 SYCE1L C1orf105 CCDC158 NTM FCRL5 CUEDC2 CD69 TAOK2 WRN ABCA9 LRP1B OTUD7B FAIM2 ACTN2 OGFR SLC1A2 CEACAM20 SPACA9 KLRG2 TLDC2 EIF3CL CIDEC PAX3 SFRP1 SMOC2 PGAM5 SLC2A13 WDR36 PTPRQ SIK2 FRMD6 ERICH6 CDON XIRP2 FARSA KRT16 ASF1A NLRP6 MNDA FMO3 KCTD5 CYP2C8 DUSP5 RP9 NPIPB3 ARL5B ALOX12B IL20RB SNX8 CECR2 PKNOX1 SFTPA1 F8 ANKS1B WFS1 MIEF2 LTB4R2 SLC5A2 SLC25A41 ADAMTS9 PRRC1 ATMIN MBTPS2 CDRT4 PCDHA10 PLK2 ALDH1L2 CABP1 KLHL18 RNF180 ZBTB8B CDCA2 SRP72 NFAM1 RP2 RFX4 WASF2 TMEM179 SNX12 PLA2G12B CELSR2 ELAPOR1 SIGLEC12 ZNF257 SCN11A CXorf58 ADAM12 TFCP2L1 GEMIN5 ZFTRAF1 PAH ECHS1 SMYD1 LHX2 ZNF470 LGALS12 PCYOX1L HSD17B11 KIR3DL1 BRD3OS ENOX1 TNNI1 DYNC1LI1 PCP4 MYRIP AS3MT CKMT2 ENTPD2 DGKI L3MBTL4 FCN1 CD79B ZW10 TAC3 ADAMTS2 SRMS GRM1 NPY LOXHD1 E2F2 EGLN3 PNPLA3 VWA5B1 NECTIN3 CPZ KCNMB4 SEPTIN12 ZNF737 HRH1 LPAR3 NKAIN1 AGAP9 EPHX4 SULT4A1 NUDT3 SH2D5 DCDC2 NEK2 LY86 POTEE CGAS CCDC175 GALNT18 DAB1 LPAR1 OST4 CHIC1 FAM216A ZAP70 BAG2 TRAF1 ADCY5 PTHLH POLR2A FAT2 HPX BAK1 CDK1 SRPK3 UTS2B FH LRP11 CTSK CNKSR3 FAM161B SPTSSB ELMOD2 MUC17 MFAP2 LZTS3 OR1L8 GALNT13 F7 YJU2 INO80B TIMD4 C21orf91 GPSM1 C14orf132 SPHK1 UCP3 ZNF219 CCM2L NHLRC2 CMTM6 SYCP3 PSG2 CWC15 ARPP21 CSTF1 GTF2F1 TECPR2 LRRC9 GNRH2 COL15A1 SDR16C5 RNF20 MYBPH SPACA3 GABARAP RCOR2 DORIP1 ASPDH SERPINE1 CCDC6 CBX6 DIPK2A CLEC4C CEP128 B3GLCT UGT2B15 B3GAT3 POLR1F CCDC51 TRPM5 CIRSR GOLPH3 MOBP GATM BTBD19 IRAK3 TAFA2 TMCC2 CCBE1 LGALS2 CLCF1 MYBPC3 SLFN12L RBM24 ZNF534 LRRC69 TRPM6 TUBA1B TPRG1 DEPDC7 LRRC59 FCGBP CD1E SLC16A11 ITGB3 MPV17L2 ECM1 ARHGEF17 SYPL2 ZNF275 SLC25A18 HGFAC CCNA2 FAM107A BRI3BP PEDS1 SLAMF9 EXOC3L4 KCNC3 PLD4 CAPN11 SLC6A19 ZC3H3 GNA12 CAVIN3 FBXO34 IRF4 DCSTAMP ZNF575 SLC7A3 ECEL1 TTC22 AWAT2 CYP11A1 CCDC141 CISH ZFP42 SLC44A5 CHAC2 TTC5 FLT3 AGAP5 AFP GPLD1 MAJIN TRIM23 SERINC1 LAX1 KLHL6 AKAP3 MAP3K2 DDX43 HOATZ IQCJ-SCHIP1 RPL14 KCNJ6 GABRD CYP3A4 APOOL ASB2 KGD4 TMEM101 NAA30 SERPINA4 SP8 C11orf91 CCER2 AOX1 JAZF1 CCDC200 ZNF626 CCDC28A TBC1D9 RHBG DCTN5 C5AR1 SLC30A3 UNG LRRC37A2 SUMO2 ISG20L2 ETV3 COL9A1 TMED7-TICAM2 EPHA7 GNAI2 TMEM154 GDAP1L1 STXBP5L ZSCAN29 CTNND2 PHETA2 MCOLN2 CELF3 GHR GRIN2B BBOX1 APOA2 ZNF436 CGREF1 CA1 SLC16A10 TULP2 KCNK16 ST6GALNAC5 INSC GRAP2 HS2ST1 CSAG2 TNFAIP8 FUT1 HMCN1 FCGR1A SCNN1B MMP25 MTUS2 PRTG COG8 KANK3 FAM20B MMP15 ARGFX CRISP2 SMAD1 IRAG1 MATN4 DCX GAN MPO DCP1B POLRMT TEK ZNF32 ZFP64 TIGAR ZSWIM5 FUCA1 SETBP1 IFIT3 SLC19A1 DNAI3 SLC6A16 MIS18A CDIP1 LGSN GPN1 C1QBP IFIT1 PHEX KCNK1 DHX16 MYT1L ALDH6A1 ARSK PRG4 DHRS7C SHC2 GTF2E1 ATP5MJ BTNL2 CLIC2 LYNX1 MAL2 MYH9 ANKRD22 DUOXA2 RPL34 PDE6A CDH2 THAP7 PIK3R4 PRXL2A PDK3 TMEM255B NLGN1 CCSAP GRM7 JCHAIN ZNF442 PTCH2 SIGLEC14 RBKS ITIH5 ZNF48 RAD21 TBC1D3E TRIR GXYLT1 TOR1A SGF29 DNMT3L LINGO1 SLX1B PPM1H SLC31A2 DEGS2 DCLK3 ZNF622 SAMTOR TNFRSF9 SLC22A14 HOXA3 CMKLR1 TNFAIP6 RAVER2 WDR17 RAET1E SLC6A4 MTMR8 RSPH10B EVI2A DIO1 MED9 TRIM67 NTRK1 HELZ2 KIRREL2 HES6 NKPD1 ZHX2 PLCH1 COL23A1 GPT SERPINA5 MATN3 IGSF5 UBC C11orf97 GPRC5B CCDC47 GRIK5 TMEM171 CHN2 PTTG1 RPL39L ZBTB47 MMGT1 RSPO1 EVA1B HAS2 SRPRB KBTBD4 NNAT KCNN3 NAIP POLR1H FLNC ZBTB7A ZFP57 IGFBP6 GLOD5 EMP1 CHRFAM7A CDH12 SLAIN1 IGF2 MS4A10 MTPAP LZTS1 NBPF19 TFF2 IL5RA PSG6 SLFN14 BMPER C1GALT1 DLEU7 KCNH6 USP18 PHACTR1 TMOD2 PIPOX BMX ASPG SLC7A9 ARPIN-AP3S2 GZMB CASTOR1 GTF3C6 GLB1L3 CATSPERZ TMEM63C CEP170B CCDC106 LHFPL6 RWDD2A UPK2 TMEM38A SNCA PSMB10 FCER1A POLR2K ZNF12 MDGA2 DCAF5 ALDH1A2 ZNF763 MALL PARM1 SLC5A8 SUSD5 SULT1A3 LACTB2 EHD4 LRGUK DGKE IDH1 PCBD2 ZNF563 C12orf60 BSG NR5A1 MFAP1 STAT4 GGN KATNIP RFPL2 TEDC2 TRMT1L C22orf39 TMOD1 WWC3 CUBN PKP2 ANKRD33B PDZD7 LRRC7 OPRK1 CUX2 NKAIN2 LY6G6D MRPL44 CST3 CD177 SPMIP6 C8orf33 CXCL16 SLCO1B3 BTF3 TRAT1 CACNA2D4 ZNF593 LAYN FTCD ASXL2 AAGAB TP53INP2 MEIOC NTN5 KLRC2 AJUBA CASP12 BEGAIN LIPG GLP1R CTLA4 CRTAM FAM199X PSD2 EFR3B CATSPERQ HMGB3 ALDH8A1 LVRN EIF5A2 GIP CLEC1A HIP1 NOL4 PLK5 GPRASP2 ELOVL4 EEF1A1 CYSTM1 APOBEC3A JMY PDCL3 SPEF1 S1PR1 BMP2 ASTN2 KLF3 SPAM1 KCNJ11 STRIP2 TXNDC16 MEPCE RNF152 SLC26A9 ADAMTS16 C1orf141 CCDC127 ACP7 PSG5 SOX30 MAPK11 TCF7L1 FUCA2 MYLK3 ZNF154 SYT11 CMSS1 CEMIP TRPC6 PDE5A MRPS34 IGSF9B BDKRB1 CD27 POLE3 MSR1 PROK2 ATP1B1 KRT77 PLEK2 GSK3A PAK3 FKBP3 CXADR KRT73 STON1-GTF2A1L C3 SCNN1G RPL7 NTRK3 SHQ1 SPSB2 OXGR1 KCNJ16 FPR1 LRRC63 GOLGA8T PIAS4 ANKRD18A NAPG MISO1 PARD6B SERPINB11 CREB3L3 PAIP2 DNAL4 PJA2 ITGB1BP2 CA9 FAM110B GKN1 ZNF347 PHACTR3 KIF26B HSPA4L KLHL4 KIF18B CPN1 GRIN1 TRIM58 ASIC2 SYDE1 MRPL14 FGF17 UGT2A3 SLC4A10 KLHL35 FGF8 PIK3R3 EXPH5 FBXL15 KRR1 ZNF700 CAV2 LRRC66 NTNG1 SPMIP5 PPP1R1B SHCBP1 RNASEH1 KLK2 ANXA9 ZHX1-C8orf76 GMNN PLA2G10 CCN6 BOLA1 BORCS8 ARL17B PLEKHM3 JPH4 HEPACAM2 CPOX HES7 PAX5 PAQR4 SLC2A12 SPAAR TBX21 PIWIL2 GFER MMP10 PVRIG SNX31 SLC7A4 AMBP LPAR5 RBAK-RBAKDN ACVR1C ITGBL1 MYO3B EVC C1QTNF12 TXNDC5 DNAJC3 UBE2E2 NPHS1 TCEA3 CLEC1B GMPR TM4SF5 LPCAT1 AMOT TNFRSF11B TMCO1 GP9 KPNA2 NPIPB9 ZNF776 TAF4B RAB3D C16orf89 CCDC39 APOBEC3B ID2 PALM3 ACTC1 PITPNM3 SLC30A8 PAX9 BRIX1 PLA2G4A PGK1 SRRM4 AIM2 PRSS21 ZNF284 DCDC2B STARD13 FGF11 TNFRSF13B PODXL2 MUSK GBP1 CCDC122 PALM DAPL1 RPL35 DAGLA AGGF1 TEKT3 PSG11 LSM5 CELSR3 ARL6IP5 AFAP1L2 RPA3 OVCH2 SYT1 TSC22D3 CCSER1 HLA-DQA2 WDR76 EOMES GNG7 PIK3R1 DYNLT1 GPRC5A GNL1 ADH7 KLK6 UPK3BL2 ZNF552 CTNNA3 SELENOM ZNF229 MRPL51 WASHC1 PDGFRB GRPEL2 KIF5C SMC1B ANKRD18B TBC1D3D SMIM41 KIF11 HAPSTR1 GNAQ RARRES1 CFAP77 TBKBP1 LAD1 RRP1 ZG16B HACD2 TESPA1 ACTL6B RNF144A PRIM2 TAT VEGFC NUDT14 GMCL1 F11 UGT2B4 KRABD1 CNTN3 WSCD2 MAGT1 NUTF2 ARHGAP29 EIF1AY ANTXRL RASL11A PCDH17 ZNF184 ADI1 TMCC3 LBH TNFRSF11A MPZ C4BPB LANCL3 RUNDC1 WNT5B ABTB3 SIGLEC6 GFRA1 FASN GRM4 ATP13A5 LGALS7B LTF ATP23 MYBPC1 YRDC FABP3 ARSB GPC1 KIFC2 CCN1 STARD8 GRIN3B SLC22A23 M1AP FMC1-LUC7L2 KLKB1 MARCHF3 LIPC CNFN NME2 SMYD4 EVPLL HLA-DRB5 KCNE1 TUBAL3 SMOC1 ITPRIP SACS CALHM6 GRAP ADAM23 IGSF11 ALPK2 CHODL SLC7A5 TMEM250 RAB33B CROCC2 TTC28 APOE MARCHF5 RGS16 COLEC11 EXOC4 CEP15 CXCL8 GLTPD2 HKDC1 TTC24 MPL ZNF212 C8G KDELR3 VTN CHRM3 MCM7 CFAP90 ABCA3 CDCA8 GDF5 SLC46A3 FRMD3 MOB3C CDKN1A NCKAP5L FGL1 ZNF790 TVP23A FGF5 CDYL2 CD70 GABRA3 SNAPC4 LRRC56 DPYSL3 ZNF354C SCN1A HMGCS2 DNAJB11 ZNF471 TRIM9 KCMF1 ANKRD2 EGFL6 PTPRT SIK1 P2RY14 CNDP1 PTGS2 CLMP CFAP47 STIMATE-MUSTN1 PRDX2 SSNA1 UBL4A TGM1 SLC6A1 GPR35 CYB5D1 CWC22 SLC25A5 CLEC18B TIMM8A FRMPD3 ZNF792 SLC22A16 C3orf62 IL6 PMFBP1 TMEM184C RAB27B CKMT1A RBFOX3 PTGDR GRTP1 GFPT2 SMPD2 SDCBP2 SCG3 PRKCH WAS LRIG3 C19orf18 FAT3 IL12RB2 PYCR3 TEC RUMY3 DENND2C WWOX SLC6A13 RIN1 PKHD1 UNC5A KLF12 ATP6V0E2 LZTS2 DYNLT2B ZBTB41 SVOP PLP1 ST18 SNAP25 SYNGR3 CBX1 VNN1 SLC5A11 CCND1 RTN1 ABCD1 MS4A8 CCL4L2 ACP6 LY6G6F EIF2S1 NCDN ZNF682 COX7A1 PRRT4 CACNA2D3 PLXNA2 CALR3 POLA2 MYCT1 TGM2 RAC2 TTLL12 AQP11 TEKT5 RNF157 GPR173 ACMSD SPI1 SMIM35 THEMIS SLFNL1 DYNLRB2 PCTP CCNB3 SYT8 TUBB2A HBB TNIP3 EFNA4 TXLNG CPEB1 GPC3 SPARCL1 FAM228A PLPPR4 MISP3 RUMY1 SLIT3 LANCL1 APOA1 MALSU1 UBE2L3 IQSEC3 MED18 ATF6 AGT TMEM217 CAMK2A GLRA2 WDR24 PLA2G4F UTP14A SLC26A4 MGMT NTNG2 CCDC154 KLRC1 AKT1S1 PEDS1-UBE2V1 EHD1 KRT78 VSIG10L TMIGD2 LAPTM4B SC5D GPC2 BTK PRSS27 GDNF KLK4 FABP6 EBF1 ZACN SLC6A15 AKIRIN2 GOLGA6L4 LAMA2 OSGIN1 RPS20 PLCL2 RPS14 NUDCD2 C11orf68 NDUFS5 MNT TMEM108 MT1M PPM1B GRIN2C CHRNA10 PAK5 CIMIP5 ARAF RDH16 MED10 SLC28A1 SMCO2 NR5A2 SLC38A5 PALD1 PDZRN3 HK3 SLC22A31 ZCCHC12 SNAP29 MT2A ITGA9 MRPL20 TRIM56 MACROD2 MROH9 MSANTD1 SMG8 C4orf50 CERK JRK KAZALD1 GPR85 LRRC2 CSN3 DRP2 GPR171 CIBAR2 RIOK2 CYP1B1 FOXRED2 FAP MYL12B SLC5A7 TF FSD1 DPP10 DBP POLR3D ATP5MC3 PTCD1 SUCLG2 RNF128 BMERB1 DGKG GATA6 IP6K3 MRPL17 GIMAP4 MAN1A2 POPDC3 TBC1D13 NDUFC2-KCTD14 EEF1A2 EPHB3 LDLRAD1 GREB1 LYG1 CTHRC1 PYY HRH2 SATB2 KISS1R PDK4 FXYD7 TMEM213 PMP22 ATRNL1 ZNF367 RNF122 ZNF337 EDAR SMG6 SLC2A2 FBXO27 LTV1 GRHL3 ISM2 TRHDE RYR3 HMGCLL1 SDHD COX19 VSTM2L HECW2 TRIM40 DAPK3 NOP14 CHST13 BCL2L14 SPOCK2 FOXO4 STMN1 ERFL MIX23 MFSD2B GPAM QSER1 MAP1LC3B2 MARVELD3 SYT2 TGIF2-RAB5IF CDHR2 GP2 HHATL TMEM26 ACER2 FBXO15 GLT8D2 MAOB FBLN2 BCL11B OSM TMEM212 CD164L2 FHIP2A SLC35E1 FRMPD1 POLR1B SMIM22 ARHGEF16 RPGRIP1 TM4SF1 SHANK1 PLIN2 IGDCC3 SSC4D FTCDNL1 AHRR POMGNT2 SPRTN SLC25A27 SALL1 ZNF607 TMEM255A ETV5 CEP112 GLI3 CHMP2A ENPP7 GPC4 PRF1 GFI1 HEY2 ANTXR2 MRAS HMGB2 CDC20B CCR2 ARHGAP22 KL CDH8 TUBA1C MUC3A HLF TMEM178A ARHGAP35 ITIH3 PLPPR5 ADGRF3 IQANK1 BEST3 UST CASTOR2 EEA1 A4GALT COLEC12 CACNG7 ESCO2 NECAB2 TTC29 C11orf52 PXDNL PLK1 CLPSL2 TZMP1 VAX2 AKAP6 FAM156B RAB3IL1 ARSL ATP5MK ACY3 MME PTH1R GMDS MAN2A1 GLYATL2 EPHX2 CHMP4B SLC39A2 ENPP4 CFAP97 SUSD3 CDH19 TCEAL3 LYL1 WDR5 CSRP2 MAT1A IL37
Column: 12967_2022_3699_MOESM2_ESM.xlsx-sample-specific_AS_events-Table_Special_AS_in_tissues_organoids_or_cell_lines
Caption: and MXE, accounting for more than 80% of the AS events (SE: 69.75%; MXE: 1**2**)  Additional file 2: Table S2. Summary of alternative splicing records in CASA

Genes (7): RIGI MACF1 LRRFIP1 CCND1 SH3GLB1 CD74 PDLIM5
Column: 12967_2022_3699_MOESM2_ESM.xlsx-Published_AS_events-Gene_Symbol
Caption: and MXE, accounting for more than 80% of the AS events (SE: 69.75%; MXE: 1**2**)  Additional file 2: Table S2. Summary of alternative splicing records in CASA

Paper: PMC9583055
